Paper: PMC12906161
Source: Rummagene, which extracts columns of genes from supplementary tables. Genes are given as human symbols even where the study used another organism, and not in the table's order.

Column: main.nxml-Table_2-Gene_Name
Genes (44): PPBP, GP1BA, APOC2, STOM, ARHGDIB, TF, GSTO1, SRGN, FGB, ABRACL, THBS1, TREML1, APOC3, PON1, HBA1, PPIB, GP6, HBB, ALDOB, SERPINE1, SERPINC1, PPIA, PFN1, SELP, LTF, APOA1, TAGLN2, ECM1, PDLIM1, PON3, FGG, APP, TMSB4X, GP5, PSMB3, TXN, PF4, APOD, MMRN1, IL1R2, F13A1, SPARC, APOA2, VEGFC
